Paper: PMC3045364
Source: Rummagene, which extracts columns of genes from supplementary tables. Genes are given as human symbols even where the study used another organism, and not in the table's order.

Column: 1476-4598-10-15.nxml--Unnamed_0
Caption: quantitative PCR. Expression differences were highly significant between healthy controls and DCIS samples (Figure **2**)  Overview of the main features of the candidate genes. Human Entrez Gene ID is shown in the last columnMUC1SPP1RRM2FOXM1EXO1DEPDC1NUSAP1
Genes (6): RRM2, MUC1, FOXM1, NUSAP1, SPP1, DEPDC1

Column: 1476-4598-10-15.nxml--Symbol
Genes (7): SPP1, FOXM1, DEPDC1, RRM2, NUSAP1, MUC1, EXO1
